Paper: PMC10750385
Source: Rummagene, which extracts columns of genes from supplementary tables. Genes are given as human symbols even where the study used another organism, and not in the table's order.

Column: Table_2.xlsx-Table_S3-Table_S3_List_of_differentially_expressed_genes_adj_p_0_05_in_primary_breast_cancer
Caption: Click here for additional data file
Genes (277): ADAM12 AKT1 APOL6 AREG AXL B2M BAD BATF3 BBC3 BCL6B BIRC3 BRD3 C2 C5 CASP1 CASP8 CCL14 CCL19 CCL2 CCL21 CCL5 CCL8 CCND3 CCR2 CCR5 CD14 CD2 CD209 CD27 CD276 CD28 CD36 CD38 CD3D CD3E CD4 CD40 CD48 CD5 CD58 CD6 CD69 CD7 CD74 CD79A CD80 CD84 CD8A CD8B CD96 CDH11 CDH5 CEP55 CGAS CLEC14A COL17A1 COL5A1 COL6A3 COMP CPA3 CRABP2 CSF1 CSF2RB CTLA4 CTSS CTSW CX3CL1 CXCL10 CXCL11 CXCL12 CXCL13 CXCL14 CXCL9 CXCR4 CYBB DAB2 DDB2 DIPK2B DLL4 DPP4 DUSP2 EZH2 FAP FAS FOXP3 FPR3 FUT4 FZD8 GAS1 GBP1 GBP2 GBP4 GIMAP4 GIMAP6 GLS GMIP GNLY GPSM3 GZMB GZMK HCK HDAC5 HERC6 HLA-A HLA-B HLA-C HLA-DMA HLA-DMB HLA-DOB HLA-DPA1 HLA-DPB1 HLA-DRA HLA-DRB1 HLA-E HLA-F HSD11B1 ICAM3 ICOS IDO1 IFI16 IFI27 IFI35 IFIH1 IFIT1 IFIT3 IFITM1 IGF2R IKBKB IKBKG IL10RA IL11RA IL15 IL16 IL2RA IL2RB IL2RG IL32 IL33 IL34 IL6 IL6R IL7R INHBA IRF1 IRF3 IRF4 IRF5 IRF7 IRF8 IRF9 ISG15 ITGA4 ITGAL ITGAM ITGAX ITGB2 JAK1 JAK2 JAK3 KDR KLRB1 KLRD1 KLRK1 LAG3 LAIR1 LCK LGALS9 LILRA5 LILRB2 LILRB4 LRRC32 LTB LYZ MFNG MICB MLH1 MMP1 MMP9 MMRN2 MS4A1 MX1 MYCT1 MYD88 NBN NECTIN2 NFAM1 NFATC2 NFKB1 NFKB2 NID2 NKG7 NLRC5 NLRP3 NOTCH1 NOTCH2 NT5E OAS2 OAS3 OASL OLFML2B PALMD PARP4 PDCD1LG2 PDGFRB PIK3CD PIK3CG PIK3R1 PLA2G2A POLD1 PPARGC1B PRR5 PSMB10 PSMB8 PSMB9 PTGER4 PTPRC PVRIG RELA RIPK3 ROCK1 ROR2 RPTOR RSAD2 SAMSN1 SBNO2 SELE SELL SFRP4 SH2D1A SIGLEC1 SNAI1 SPIB STAT1 STAT2 STAT4 STING1 SYK TAP1 TAP2 TAPBP TAPBPL TGFB1 TGFB3 THY1 TIE1 TIGIT TLR3 TLR4 TLR7 TMEM140 TNFAIP3 TNFAIP6 TNFRSF14 TNFRSF18 TNFRSF1A TNFRSF1B TNFRSF25 TNFSF10 TNFSF12 TNFSF13 TNFSF8 TPM1 TRAF1 TRIM21 TWIST1 TYMP UBA7 VCAM1 VCAN VEGFC VHL VSIR WNT10A WNT5A WNT5B ZAP70 ZC3H12A

Column: Table_2.xlsx-Table_S4-Table_S4_List_of_differentially_expressed_genes_adj_p_0_05_in_BM-BC
Caption: Click here for additional data file
Genes (43): ALDOC APH1B ARG2 BBS1 BLM BNIP3 BNIP3L CCNO CD163 CDC20 CDH2 COL11A2 CXCL6 ERO1A GOT1 HK2 IFT70A IL1A ITGB8 KIF2C LDHA MAPK10 MSH2 MXI1 NCAM1 OAZ1 P4HA1 PDK1 PFKM PKM PMS2 PRKAA2 PRKACB PTCD2 RASGRF1 SFXN1 SLC16A1 SLC7A5 SNCA SOX2 SPP1 TNFRSF10C ULBP2

Column: Table_2.xlsx-Table_S5-Table_S5_List_of_differentially_expressed_genes_adj_p_0_05_in_primary_LUAD
Caption: Click here for additional data file
Genes (220): A2M APOE B2M BAMBI BLK BRD4 C7 CASP1 CASP8 CCL14 CCL18 CCL19 CCL2 CCL21 CCL22 CCL5 CCR4 CCR5 CD19 CD1C CD244 CD247 CD27 CD274 CD28 CD36 CD38 CD3D CD3E CD4 CD40LG CD44 CD48 CD5 CD6 CD69 CD7 CD74 CD79A CD79B CD84 CD8A CD96 CDH5 CGAS CNTFR COL6A3 COMP CPA3 CSF2RB CTLA4 CTSS CTSW CXCL10 CXCL11 CXCL12 CXCL14 CXCL9 CXCR3 CXCR4 CXCR6 CYBB DAB2 ENTPD1 EOMES FAS FASLG FCN1 FCRL2 FGFR1 FOXP3 FPR3 GAS1 GBP1 GBP2 GBP4 GHR GIMAP4 GLI1 GZMA GZMB GZMK GZMM HCK HDC HLA-B HLA-DMB HLA-DOB HLA-DQA2 HLA-DQB1 HLA-DRA HLA-E HLA-F HSD11B1 ICAM3 ICOS ID4 IDO1 IFI35 IFNGR1 IKBKB IL10RA IL11RA IL15 IL16 IL21R IL2RB IL2RG IL32 IL33 IL34 IL6 IL7R IRF1 IRF4 IRF8 ITGA4 ITGAL ITGAM ITGAX JAK3 KLRB1 KLRK1 LAG3 LAIR1 LCK LILRA5 LILRB2 LRRC32 LTB LTBP1 LY9 LYZ MAML2 MAP3K7 MARCO MICA MLH1 MMP1 MMP7 MMP9 MMRN2 MS4A1 MS4A2 MYCT1 NBN NFATC2 NFKB1 NFKB2 NGFR NKG7 NLRC5 NOTCH1 NOTCH2 OAS2 OASL OLR1 PALMD PARP12 PDCD1 PDCD1LG2 PDGFRB PECAM1 PIAS4 PIK3CD PIK3CG PIK3R5 PLA2G2A PRF1 PSMB10 PSMB8 PSMB9 PTGER4 PTPRC RELB ROCK1 ROR2 SAMSN1 SELE SELP SFRP1 SFRP4 SH2D1A SLAMF7 SPIB STAT2 STAT4 SYK TAP1 TAP2 TAPBP TAPBPL TDO2 TFRC TGFB3 THBS1 THY1 TIE1 TIGIT TNFAIP3 TNFAIP6 TNFRSF14 TNFRSF17 TNFRSF8 TNFRSF9 TNFSF10 TNFSF13B TPM1 TRAF1 TRAT1 TRIM21 TYMP VCAM1 VCAN VEGFC VTCN1 WNT11 WNT2 ZAP70 ZEB2

Column: Table_2.xlsx-Table_S6-Table_S6_List_of_differentially_expressed_genes_adj_p_0_05_in_BM-LUAD
Caption: Click here for additional data file
Genes (20): ALDOC ANGPTL4 ARG2 BCL2L1 BNIP3 ENO1 ERO1A F2RL1 FZD9 GOT1 HDAC3 HK2 IFT70A LDHA NCAM1 P4HA1 PFKM PRKAA2 RASAL1 TLR5

Column: Table_1.docx-0-Gene_symbol
Caption: data, the geNorm algorithm was applied, utilizing the 16 most stable housekeeping genes ( **Table S1**)  Click here for additional data file
Genes (16): ABCF1 DNAJC14 ERCC3 MRPL19 NRDE2 POLR2A PSMC4 PUM1 SDHA SF3A1 STK11IP TBC1D10B TBP TLK2 TMUB2 UBB

Column: Table_1.docx-1-Antibody
Caption: data, the geNorm algorithm was applied, utilizing the 16 most stable housekeeping genes ( **Table S1**)  Click here for additional data file
Genes (5): HDAC3 IDO1 NT5E VSIR VTCN1
